Source: Rummagene, which extracts columns of genes from supplementary tables. Genes are given as human symbols even where the study used another organism, and not in the table's order.

Genes (7): ITGAE, CUBN, SLF1, OLFML2B, DMRTA2, ZBTB10, TTI1
Column: dvae008.nxml-Table_4-Gene

Genes (8): SLC11A2, HS6ST3, ZNF707, ITGAE, OAS2, CREBRF, HOXA3, CUBN
Column: dvae008.nxml-Table_5-Gene

Genes (6): TTI1, ZYG11B, SLC11A2, CSNK1G3, ITGAE, OAS2
Column: dvae008.nxml-Table_6-Gene

Paper: PMC11548963
